Paper: PMC7147172
Gene lists read by software from the paper's tables and supplementary files (Rummagene). Names were converted to human gene symbols, whatever the organism studied; row order is not kept.

Column: fnins-14-00311.nxml--Primer_name
Caption: a SYBER Green mix (Roche, Switzerland). The primers for all genes are shown in **Table 1**  Primer pairs used in quantitative PCRIL-1βTNF-αiNOSCD86IL-4IL-10Arg1CD206IRAK1TRAF6TLR4GAPDH
Genes (8): MRC1 GAPDH IL4 TRAF6 TLR4 IL10 CD86 IRAK1
